Source: Rummagene, which extracts columns of genes from supplementary tables. Genes are given as human symbols even where the study used another organism, and not in the table's order.

Genes (11): AKT3 COL1A1 FGF1 FGFR2 FOXO1 HDAC9 IGFBP5 JAG2 MYL9 SOX6 SRF
Column: Table_6.docx-0-Target_gene
Caption: relationships with corresponding miRNAs were verified using RT-qPCR (Figures 3, 4). As shown in **Supplementary Material 6**  Click here for additional data file

Paper: PMC9234576
